Paper: PMC10322906
Gene lists read by software from the paper's tables and supplementary files (Rummagene). Names were converted to human gene symbols, whatever the organism studied; row order is not kept.

Column: 41467_2023_Article_39132.pdf-131-ADORA1_6
Genes (46): ADORA2A, ADORA2B, ADORA3, ADRA1A, ADRA1B, ADRA1D, ADRA2B, ADRA2C, ADRB3, CCKAR, CCKBR, CHRM1, CHRM2, CHRM5, CNR1, CNR2, DRD1, DRD2, DRD3, DRD4, EDNRA, EDNRB, GHSR, GPR84, GRPR, HRH1, HRH3, LPAR2, MC1R, MC2R, MC5R, MTNR1A, MTNR1B, NMBR, NMUR2, PTGDR, PTGER1, PTGER2, PTGER3, PTGER4, PTGFR, S1PR1, S1PR2, S1PR3, S1PR4, TAAR1

Column: 41467_2023_Article_39132.pdf-131-Unnamed_0
Genes (16): F2R, F2RL1, F2RL3, GPR35, MAS1, P2RY1, P2RY13, P2RY14, P2RY2, P2RY4, P2RY6, PTAFR, QRFP, SUCNR1, VIPR1, VIPR2

Column: 41467_2023_Article_39132.pdf-145-Unnamed_4
Genes (5): ACKR5, CHRM5, GPR37L1, GPRC6A, SCTR

Column: 41467_2023_39132_MOESM1_ESM.pdf-9-200000
Caption: the PRESTO-Tango, with negligeable changes to the basal signal in untransfected HTLA (Supplementary Fig. **1a**)  Supplementary Information
Genes (5): CHRM4, CHRM5, F2R, F2RL1, F2RL3

Column: 41467_2023_39132_MOESM1_ESM.pdf-9-Unnamed_0
Caption: the PRESTO-Tango, with negligeable changes to the basal signal in untransfected HTLA (Supplementary Fig. **1a**)  Supplementary Information
Genes (7): CHRM3, CHRM4, CHRM5, F2R, F2RL1, F2RL2, HCRTR1

Column: 41467_2023_39132_MOESM1_ESM.pdf-9-Unnamed_2
Caption: the PRESTO-Tango, with negligeable changes to the basal signal in untransfected HTLA (Supplementary Fig. **1a**)  Supplementary Information
Genes (8): CHRM3, CHRM4, CHRM5, F2R, F2RL1, F2RL2, F2RL3, HCRTR2

Column: 41467_2023_39132_MOESM1_ESM.pdf-10-MC4R
Caption: the PRESTO-Tango, with negligeable changes to the basal signal in untransfected HTLA (Supplementary Fig. **1a**)  Supplementary Information
Genes (11): MC5R, MRGPRD, MRGPRF, MRGPRG, MTNR1A, NMUR2, NPFFR2, NPS, NPY1R, NPY2R, OPRM1

Column: 41467_2023_39132_MOESM1_ESM.pdf-10-Unnamed_1
Caption: the PRESTO-Tango, with negligeable changes to the basal signal in untransfected HTLA (Supplementary Fig. **1a**)  Supplementary Information
Genes (11): MRGPRD, MRGPRF, MRGPRG, NMUR2, NPFFR2, NPS, NPY1R, NPY2R, NPY4R, NTSR1, OPRM1

Column: 41467_2023_39132_MOESM1_ESM.pdf-10-Unnamed_4
Caption: the PRESTO-Tango, with negligeable changes to the basal signal in untransfected HTLA (Supplementary Fig. **1a**)  Supplementary Information
Genes (12): MRGPRD, MRGPRF, MRGPRG, MTNR1A, NMUR2, NPFFR2, NPS, NPY1R, NPY2R, NPY4R, NTSR1, NTSR2

Column: 41467_2023_39132_MOESM1_ESM.pdf-15-Unnamed_0
Caption: the PRESTO-Tango, with negligeable changes to the basal signal in untransfected HTLA (Supplementary Fig. **1a**)  Supplementary Information
Genes (6): PTAFR, PTGER1, PTGER2, PTGER3, PTGER4, PTH2R

Column: 41467_2023_39132_MOESM1_ESM.pdf-15-PTAFR
Caption: the PRESTO-Tango, with negligeable changes to the basal signal in untransfected HTLA (Supplementary Fig. **1a**)  Supplementary Information
Genes (5): PTGER1, PTGER2, PTGER3, PTGER4, PTH2R

Column: 41467_2023_39132_MOESM1_ESM.pdf-123-Unnamed_0
Caption: the PRESTO-Tango, with negligeable changes to the basal signal in untransfected HTLA (Supplementary Fig. **1a**)  Supplementary Information
Genes (32): AGTR1, AVPR1A, CCKAR, EDNRA, F2R, GHSR, GNRHR, GPBAR1, HCRTR2, HTR1B, HTR1D, HTR2A, HTR2B, HTR2C, LPAR1, LPAR2, MC4R, MTNR1A, MTNR1B, NPY1R, NPY5R, OPRL1, OPRM1, OXTR, P2RY2, PTGER1, PTGER2, PTGER3, PTGER4, S1PR1, SSTR2, VIPR1
